Source: Rummagene, which extracts columns of genes from supplementary tables. Genes are given as human symbols even where the study used another organism, and not in the table's order.

Genes (7): BIRC2, BIRC3, BIRC5, BIRC6, BIRC7, NAIP, XIAP
Column: 12920_2020_661_MOESM10_ESM.xlsx-Table_S5-IAPs
Caption: size as well as detailed analysis results were provided in Additional files 9 and **10**  Additional file 10: Table S5. Results of TCGA tumor vs adjacent normal comparisons

Genes (6): BIRC2, BIRC3, BIRC5, BIRC6, BIRC7, XIAP
Column: 12920_2020_661_MOESM11_ESM.xlsx-Table_S6-IAP
Caption: and XIAP (Fig. 7). The detailed analysis result can be found in Additional file **11**  Additional file 11: Table S6. Results of Sensitivity analysis for Apoptosis inhibitors

Genes (102): ACIN1, ADD1, AKT1, APAF1, APC, APPL1, BAD, BAK1, BAX, BBC3, BCAP31, BCL2, BCL2L1, BCL2L11, BID, BIRC2, BMF, BMX, CASP3, CASP6, CASP7, CASP8, CASP9, CD14, CDH1, CFLAR, CLSPN, CTNNB1, CYCS, DAPK1, DBNL, DCC, DFFA, DFFB, DIABLO, DNM1L, DSG1, DSG2, DSG3, DSP, DYNLL1, DYNLL2, E2F1, FADD, FAS, FASLG, FNTA, GAS2, GSN, GZMB, H1-0, HMGB1, HMGB2, KPNA1, KPNB1, LMNA, LMNB1, LY96, MAGED1, MAPK8, MAPT, NMT1, OCLN, PAK2, PKP1, PLEC, PMAIP1, PPP3CC, PPP3R1, PRKCD, PRKCQ, PTK2, RIPK1, ROCK1, SATB1, SFN, SPTAN1, STK24, STK26, TFDP1, TICAM1, TICAM2, TJP1, TJP2, TLR3, TLR4, TNFRSF10A, TNFRSF10B, TNFSF10, TP53, TRADD, TRAF2, UNC5A, UNC5B, VIM, XIAP, YWHAB, YWHAE, YWHAG, YWHAH, YWHAQ, YWHAZ
Column: 12920_2020_661_MOESM8_ESM.xlsx-Table_S3-Genes
Caption: apoptosis regulations by IAPs across various human cancers, we performed gene set enrichment analysis [**8**]  Additional file 8: Table S3. Apoptosis pathway genes

Paper: PMC6975060
